Paper: PMC10848371
Source: Rummagene, which extracts columns of genes from supplementary tables. Genes are given as human symbols even where the study used another organism, and not in the table's order.

Column: 12929_2024_1009_MOESM1_ESM.pdf-2-ATF6
Genes (7): GAPDH, CD4, EEA1, HAVCR2, CD8A, TGOLN2, CD28
